Paper: PMC12579231 (part 4 of 4)
Gene lists read by software from the paper's tables and supplementary files (Rummagene). Names were converted to human gene symbols, whatever the organism studied; row order is not kept.

Column: 41467_2025_64622_MOESM4_ESM.xlsx-Our_study_DEG_down-Gene_symbol
Genes (1477): P2RY2, TTC38, NPR2, FRMPD3, ZBTB40, C13orf46, SFI1, CORO2B, EME2, CDRT4, TNS3, PDE4A, RAI1, SPNS3, CSF1R, MAP4, LGMN, CD5, BBOF1, CEP131, DNAH1, CCDC9B, SUGP2, SMOX, ZDHHC9, FBRSL1, CTNS, TTYH3, DOT1L, ANKS1A, SLC29A2, CREBBP, PER2, DHCR24, MXI1, CEACAM19, MPIG6B, MXRA8, MRM1, AFMID, MEIS1, WDR83, TBC1D26, APP, BAIAP3, MRC2, KANSL3, SYMPK, ANK1, BCL2, CNTROB, HDGF, ADGRL1, DAB2, ANKS3, NAGPA, SPTAN1, SEMA4F, PLXNB1, MSN, SIAH2, TOB2, FLT4, THRA, PCDH1, GPA33, GALNT6, PDPK1, IVD, NOP14, DNAI2, RAVER1, EBF4, SPPL2B, ADCY9, USP36, IQSEC2, STKLD1, BAHD1, PDGFA, CRELD1, CDC25B, CABLES2, DNAJC6, TSPO, ARHGEF12, ZC3H18, CNNM4, ARID1A, FOSB, UBAP1L, PRELID3A, UCP2, PYGB, CALR, HHAT, ST6GALNAC4, UBAP2L, TRERF1, NHSL3, CRTC3, MKRN1, AHCYL2, TCOF1, BHLHE40, CIC, NLGN2, RRS1, IKZF1, GAS6, SLC6A19, TUBG2, PAX5, SLC39A14, GNA11, DYNC1H1, ATP13A2, PPP1R16B, NCOA6, IFT54, PBX4, SLC4A1, TBX21, N4BP3, COLQ, ZBTB16, CPSF1, PYROXD2, MAGED1, SEZ6L, PRRC2A, ABCF1, IL2RB, FITM2, FLT3LG, POM121, TTC7A, LZTS2, ADCY7, PRKCA, PALD1, LAT, GALNT12, XYLT1, TESC, LRRC56, FCMR, NR1D1, CCAR2, CES4A, VWF, KANK2, SLC45A4, POLRMT, PLD3, BDH1, HECTD4, SLC25A23, DHX38, ARHGAP35, RDH13, RNF10, ELAC2, GLRX5, CCR7, C4A, POLR2A, SLC38A10, HTT, FLNA, PTGIR, CYFIP1, EIF3B, IGIP, CLCN6, SLC38A12, HMOX1, ZDHHC11B, CERS4, TTN, FKBP4, C16orf96, NUP188, EP400, SLC7A5, SPON2, RNH1, EPPK1, ZSWIM4, EVA1C, NPFF, PLXND1, RAB44, CARNS1, MEN1, DNAJB2, MYH3, GP1BA, KIRREL3, TFAP4, MYH9, KLF4, CCDC154, DCTN1, ADGRB2, DNM1, FMNL3, BICRA, HDC, SUPT5H, GMPR, GRINA, GOLIM4, CHST14, FANCG, QPCTL, SMC1A, E2F2, MCM3, RAB20, C20orf203, ZFYVE28, TMC8, SLX4, PROSER2, ZAP70, ZNF689, PFAS, DNAJC11, CACNG6, DHCR7, COL5A1, MAP4K1, KIAA1671, ESYT1, ZNF512B, NOMO2, ASIC1, PPP1R26, JADE2, MRNIP, AXDND1, GRAMD4, FAM168B, VLDLR, GGT7, CKB, DSP, HYPK, ALAS2, SMARCC2, TTYH2, CLSTN1, GSN, PTK2, IFRD2, DOCK9, CNPPD1, SCARB1, HDLBP, GPRASP1, DTX3, PPFIA3, PLEKHB1, ENOSF1, PTPN23, FBLN2, PPP6R1, ALOX15B, USP11, YARS1, PLEKHA7, ADA2, DDIT4, SHANK1, ZBED3, RASA3, LRFN3, CENPO, SRC, KIF16B, ZBTB39, BACH2, SACK1H, TAF1C, COX11, MTA2, UAP1L1, ZMIZ1, CUX2, ATP2B4, FADS1, TEF, HNRNPUL1, ZBTB4, OPA3, TXLNA, TRAM2, ITGB7, TSPAN5, MTOR, FOXO3B, MSH5, SLC2A11, EZR, NOL6, SLC1A5, NLRP7, PRSS41, MYC, DPP3, RFX1, ASNS, KYAT1, GTPBP6, H2BC9, PTK7, SV2A, SELENON, PNMT, PRXL2B, DDB1, FOXK1, TULP3, KCNA3, SUFU, KMT2B, FBXW8, EPHA2, C2CD4C, TSC2, NFIX, ZNF629, SAXO4, ASCC2, PFKL, ASPNAT, MLC1, ZNF783, CHD5, ALOX12, BACE1, CDC42BPB, CHD6, TRRAP, PACC1, TKFC, ANKLE1, B4GALNT4, THOP1, TMEM25, PLBD2, GOT1, SYNJ2, PRPF19, POMGNT2, DNAJA4, FHIP2B, CACNG8, AFF3, MTCL2, SCART1, RUNX3, ALDH16A1, HIC1, FLT1, RANGAP1, RHEX, PAPLN, CD4, MROH7, TRAP1, ZC3H12D, PABPC4, SH3TC2, C1orf198, PALM2AKAP2, AMN, NCALD, TNXB, ACVR2B, MICAL3, HUWE1, TET3, PAK4, BCAR3, MEGF8, SHISA7, FPGS, OBSCN, SPN, CLEC11A, LRP1, TSC22D1, UBQLN4, TPGS2, ANGEL1, RHOBTB2, NCDN, PRMT7, SAMD10, MGAT3, NSD2, DAGLA, TBC1D9, PNPLA7, IBA57, ZNF684, TSPOAP1, RYR3, PI4KA, GTF3C1, HAUS5, HERC2, KCNC3, MOGS, EPB41, ATP2A2, TRIB2, TTC16, MAPKBP1, IGSF9B, GPR146, IKZF4, CX3CR1, GBF1, KDM2B, HSPG2, MINK1, AQP1, SLC38A7, RNFT2, SLC25A39, PRAG1, ESYT2, ADGRG5, NCAPD2, TNR, SHE, BCOR, RILP, PER1, LLGL1, PLXNA3, RNF207, SETD1A, ABHD15, LILRA4, MAN2B1, ZFTA, CARD11, PPP1R16A, PARD3, HEG1, NCS1, PRKCH, MED12, PIK3R6, EEF2K, ITPRIPL1, FOXRED2, KCNC4, CHERP, PER3, ZNF598, CORO6, URB1, HS3ST3A1, ILF3, TMC6, ZMIZ2, SLC7A1, QSOX2, CNOT12, COL6A1, PRR5L, PDZD4, MT-ND5, KMT2A, RAB3IL1, SLC46A1, GPSM1, LRP8, TSHZ1, ATAD3B, BAG6, CCDC106, KLHL29, CDK2, ACLY, ABCA3, CIZ1, MPRIP, MTSS2, HK1, D2HGDH, ADGRD1, DCAF12, PLCG1, NIBAN2, BIN1, MCOLN1, SMARCA4, PHRF1, TELO2, APBA2, POFUT1, JMJD7, CHST12, FOXJ2, TPBG, IGF2BP2, VARS1, NAV1, TP53, RTN1, GPR162, ANKH, H1-0, KLF9, FZD2, GALNT2, APBA1, CYB5R5, MTHFD1L, NAGA, SPTBN5, SLC17A9, SACK1F, EVPL, CD6, FNDC11, GID4, CELSR2, TENT4A, TENT5C, SLC4A3, BLTP2, TRPM2, CTTN, DUS3L, PLOD3, ACHE, PSMD3, CD101, MAGEE1, LRRC8A, SEC16A, FTSJ1, ADARB1, TXNRD2, LDLRAP1, ADAMTS4, BAG3, GAS2L1, PTPN9, BLTP3A, SUV39H1, ZNF76, STARD9, ZNRF3, VIPR1, SDC3, CAMSAP1, DPM2, CREB3L2, CCDC86, NID1, SPIB, PIGL, CAPN15, SLC25A35, VASH1, TBC1D22B, CYP46A1, SH3PXD2B, TRIM28, PTGDR2, TCAF1, RBM19, EPN2, TGM2, AMIGO2, PCNT, NPIPB3, AKAP12, TECTA, CAPN5, NCKIPSD, AP3D1, TGFBI, WBP11, TMEM120B, ARID3C, GPR63, GNAZ, CCDC102A, PHF2, PIM1, ASIC3, P3H3, SOCS7, GAL3ST4, ATN1, KCNH2, REXO1, ZNF696, DCAF4, CTSW, ABTB3, GTF2I, DEGS2, B4GAT1, CCDC40, MYLK, SCNN1A, PPP5C, SPTA1, PPARA, SIPA1L3, SOX12, MAP3K12, TRIO, GPR135, DNAAF5, ARHGAP32, EFNB1, ZNF469, PELP1, HS6ST1, CHST7, MTSS1, PCDHGC3, PTGS1, DNHD1, ZNF532, XPO5, IRF4, PEX5, USP5, EFTUD2, ADAMTSL5, ATAD3A, NPIPB5, SNED1, SYNGAP1, DPH1, IL11RA, SYVN1, PLCH2, VARS2, ZCCHC24, ABCB8, DAB2IP, NCR3, PRXL2A, DAPK1, BCL9L, PPIL2, EHMT1, IFT172, PITRM1, SACK1A, FOXP4, CCDC88C, CARM1, TMPRSS13, ALDH18A1, AJM1, EXOSC10, DDX51, TBC1D5, WFS1, NLRC3, AP2A1, ANXA6, BCR, ABCC1, AHNAK, GNG8, ARHGAP6, MYO1A, HIVEP3, CAD, CCDC120, IL21R, FAM117A, PRSS22, NOXA1, CDAN1, POLR3H, NOC2L, SLC25A43, ARMCX2, CARMIL2, RASGRF1, SDK2, SLC5A6, SLC7A6, LZTS3, TMEM94, EEIG1, NUP93, IRF8, CIITA, AFAP1, PRDX2, SEC31B, ST6GAL1, LUZP1, EPAS1, MLXIP, PLEKHG4, VAV2, MCM3AP, PRNP, KLHL26, GABRR2, TTC24, MORC2, BRPF1, KRABD3, ATP13A1, CHPF, PTCH1, ADGRA2, RIMS3, NUP210, SLC12A3, RBM38, IDUA, RBM14-RBM4, IFFO2, ADD2, HNRNPAB, SLC22A17, OGDH, KDM1A, RNF157, MIMS2, MROH1, PIP4K2B, AMIGO1, CMIP, GLG1, KCNA6, SFMBT2, DGAT2L6, KEL, TLCD2, MFSD2A, ALDOC, MAF1, RNF123, TJP3, SREBF2, PLEC, CACNA1H, TMEM63B, SCRIB, POLR3E, ACOT11, C1orf116, RAD54L2, EXOC3L2, GP6, ATP10A, DNAJB13, DDX54, TRPV2, SALL2, DLG5, ADAMTS10, WNK1, ATP8B2, SNX15, STARD8, WDR4, TECPR1, LGALS12, NPTX1, SMPD4, KLC2, GSTM5, FBXO41, AP2A2, TTLL1, ARHGAP21, KRT1, URB2, PDXP, DMWD, POLD1, FOXO4, CD81, SEMA4C, SGSM1, PRRT1, TNFRSF25, PPM1N, SSBP3, GATA1, POU6F1, XRCC6, CRAMP1, ABCC10, MFSD12, PARP1, SH2B3, PIGG, POM121C, OCLN, RALGDS, PSEN2, FGD2, TCF3, VWCE, ARMCX4, FASN, WDR90, PIK3C2B, FGFR2, ACACB, TONSL, GPI, DQX1, KLHDC4, SOX13, ITM2C, COL4A4, FZD1, OSBP2, PTGER4, BBS1, CXXC5, HAUS7, OAF, DGCR8, EARS2, CRTC1, MFGE8, HPS1, IPO13, ASAP2, ENG, SKI, EDC4, CDK10, PDGFB, ALAD, NAT10, PACSIN1, LIG1, SUN2, ZCCHC14, NFATC1, KLF1, TMOD1, ACER2, SLC7A8, ARRB1, DIP2A, DBP, SLAMF8, CLCN7, ANO9, SAP130, SLC38A5, HIPK2, ITGB8, PRRT2, TMEM164, CYTH3, RAB15, TP53I13, NCOR2, ANKRD52, YBX3, LDLR, TBC1D9B, NPIPB4, U2AF2, GABBR1, TRPM5, INTS1, MGAT5, AUTS2, RPAP1, SLC37A2, ISM1, ITPR3, SF3A1, GNA12, PRR12, ZNF367, ADAMTS1, LTK, NUDT17, RUSC1, C2orf92, ZFPM1, AGAP1, IL40, FECH, RAB11FIP5, PTPRF, GPATCH8, PSMF1, CACTIN, RASGRF2, ERCC2, CKAP5, FHL1, LRP5, ZNF831, SRRM2, POLD2, GPR39, CELF3, RAD23A, WHRN, ZNF385A, ZDHHC11, H3C10, GNB3, TNFRSF21, KCNK13, FZD5, NEURL1, L3MBTL2, LBH, MRAS, LSS, MIDEAS, SEMA7A, LETM1, PIK3IP1, SNRNP200, S1PR2, EGR1, AXIN2, PLEKHG5, TFR2, ELFN2, SLC2A1, PDLIM1, CACNA1I, SFXN2, DAG1, WDR81, BAHCC1, OVGP1, ZNF74, SLC45A3, ZSWIM9, CTU2, CRIM1, RIPOR1, SLC26A11, TMEM109, S1PR1, TTC12, GFRA2, ATXN2L, CYP2S1, MCM2, AGBL2, APBB1, NPHP4, PRF1, BMP6, RANBP10, ELK1, YLPM1, ALS2CL, ITGA3, GEMIN4, MUC20, SPINDOC, DNMT1, MLLT6, ZC3H7B, FEM1A, C3, PRSS27, MARCHF9, AGAP3, GNAO1, VMAC, KCNK10, ELAVL1, MTCL1, LMNA, MADD, SARS2, ODAD4, FNBP1, ZNF236, ENO1, TPM2, CFAP410, FSD1, TRIP10, DSCAML1, ZC3H4, ABCC3, TDRKH, FXYD2, CLCN2, FBXO7, TRAF4, HIP1R, KCNN4, MYCL, GATA2, CD74, DHRS3, SPTB, PCYOX1L, P2RX5, MARVELD1, SLFN14, SCAMP5, SLC6A9, NUDT7, GNAS, PLVAP, NF2, FRMD4A, MED24, LTBP3, SCRN1, GCN1, SNX29, ZFP36L2, INF2, SMPD3, TUBB1, SLC27A4, GSPT1, AHDC1, PIP5K1C, ZNF142, RSAD1, BCL2L1, GOLGA3, CDC42BPG, HSP90AB1, ZNF318, MC1R, DUSP5, PPM1J, SPEG, CYB561A3, MAP1A, RTL6, NCR3LG1, NPTXR, XKR6, TSPAN4, MYO1C, YJEFN3, MT-CYB, TMEM214, CS, ADIPOR1, ARHGEF37, CDK18, ITPKB, MED18, SBF1, POMT1, ASPSCR1, MARS2, PAN2, PCED1B, DHX30, PLD4, HGH1, KCTD19, EPB42, GSTM2, GOLGA8A, SMIM7, SMAD7, EPHB6, CTSF, MDC1, NOP9, ANKRD55, UNK, SIK2, GATA3, ARHGAP31, MTA1, GFUS, TPCN1, TOP1MT, MMP14, RCC2, ADORA2A, HDAC6, ZNF366, KSR1, PLXNA1, LONP1, TULP4, SPNS1, SNPH, TAF6, CAPN3, GANAB, LRIG1, SH3TC1, UBE2O, EHMT2, NDUFV1, TSPAN18, IFT140, ANKS6, POLG, CRAT, BMP8B, ARHGAP33, TCF7, HLA-DOA, MMP17, JUP, HEMK1, PRSS33, INCENP, OSBPL5, CLUH, EHD3, TTC5, DOHH, SEPTIN9, ITGA10, POLE, WDR46, OR2W3, BCL9, ATP1A1, SBK1, TIMELESS, PDIA5, TRIM58, ACTN4, RET, CEP85, IRAK2, SELENBP1, KHSRP, UBR4, PVR, ALOX15, LYPD2, GALT, WDR6, KANK3, DIAPH1, DDR1, MYO18A, NOMO1, ENO2, XK, ZNF543, FLNB, ZFAT, KLC3, SP2, RPA1, SLC35F3, CDH24, CA2, L3MBTL1, ABL1, SLC44A4, KIFC3, PRSS53, ACO2, SNCA, EMILIN2, ABCF3, PTPRS, P2RY8, PPAN, JMJD8, ADAMTS13, FYCO1, XYLB, PRX, GTPBP3, ECM1, MT-CO1, LILRB1, NBPF1, ZNF584, FSCN1, RPS6KA2, CROCC, OSBPL7, PC, AEBP1, DLX4, GPR68, CAVIN2, LTB4R2, CLIC3, TAL1, SF3B3, POLR1A, CD1D, TRAPPC10, SLC4A8, TRIM65, TRAK1, TBC1D8, SH3BP4, TAF4, BCAM, HID1, CORO7-PAM16, AFAP1L2, CMKLR1, RGCC, IGSF8, NFATC2, TMEM201, ENTREP3, STEAP3, WWC2, CISH, LARGE2, TLE1, NPIPB12, STXBP1, TNS1, BICDL1, FGFRL1, MCF2L, TEX2, RPTOR, CNTNAP1, BSG, EIF4G1, HCFC1, SPTBN1, CLIP2, SRCAP, TRIM46, CTSB, CARD9, HYAL1, ADAM15, ARVCF, NUMA1, MAP2K1, MPPED2, B3GNT7, FAXDC2, SPARC, ZNF609, ARL4C, GFI1, NELFA, GSE1, ZNF70, STIP1, LAMA5, TNFRSF13C, ANO8, DGKA, RAB11FIP3, EIF4A1, PPRC1, HNRNPA0, ADGRG1, SMAP2, PEAR1, POLL, PRDM11, HSPA5, TAF11L10, TLE2, MARCHF8, DERL3, ITGB2, PLXNB2, STK36, WDR27, ABI3, SLC16A11, GCDH, PDIA4, SFRP2, CDIP1, PCNX3, SSRP1, MFHAS1, RTEL1, FURIN, DNASE1L3, PLEKHG2, CRB3, LARP1, NOLC1, PACS2, VEGFB, FAM78A, GCAT, RIPOR3, GSTM4, PIEZO1, DHX37, CUL4A, USP54, DPH2, SRP68, BMP1, SYNE3, SLC25A22, RBMS2, MS4A4E, LMNB2, IL5RA, COMT, WDR5, PANX1, GRM2, DOCK3, UCKL1, SPOCK2, RIN2, AGAP6, NOL9, COL8A2, CCDC134, MFSD2B, LEF1, PCSK1N, SIGLEC6, PRDM15, DPYSL2, SORBS3, MYBBP1A, CEP72, RRP1B, SLC12A7, SCNN1D, AARS2, SYNGR3, STX1A, ITSN1, GDPD5, SUPT6H, STK4, ERFL, ERBB2, IL3RA, ETS1, ARID3B, DMTN, CUL9, PHC1, SLC41A1, SREBF1, LENG8, ADCY3, SIN3B, MSTO1, TLN1, TRABD2A, CNKSR1, CACNB3, WNT10B, SH2D3A, RNF44, PPP1R13L, TBCD, ENTPD5, IFNLR1, GPR157, SLC39A11, MAN1C1, AKR7L, NRCAM, PITPNM2, AP1B1, KLF13, SUN1, FGF22, EPHX2, CD247, FCGBP, HACL2, PFKP, TPP1, ZNF618, ALDH4A1, UCK2, SHC2, SLC22A23, TMCC2, GRWD1, SEC14L4, NEURL4, GUCA1B, DHODH, TIFAB, S1PR5, NUP62, KIF13B, NRBP2, BSN, ODF2, AZIN2, HYOU1, CABIN1, GIMAP8, CELSR1, AARS1, PHLDB1, LTBP4, SERPINF1, GIPR, HAS3, SIGLEC10, MDN1, SHMT1, SLC5A5, SLC6A8, NDRG2, JAG2, PLCB3, LAS1L, CELSR3, PDCD11, CEL, ZMYM3, ACSS1, MATK, LCNL1, BCL11B, MERTK, NAB2, PKD1, KMT2D, DCHS1, SMAD3, INPP5E, RCCD1, IQCH, GFI1B, PRRC2B, SERPINE1, NFILZ, ALDH5A1, AKAP1, TRIM10, PTBP1, CXCR3, CERCAM, GIT1, TMEM8B, IL27RA, MAP3K9, KRI1, BRD1, PRPF8, ATXN7L2, JMJD7-PLA2G4B, DPAGT1, SCAF1, IRS1, NPRL3, RRBP1

Column: 41467_2025_64622_MOESM4_ESM.xlsx-2019_DEG_up-Symbol
Genes (751): RAF1, TBK1, MTERF3, PDCD2, ZNF791, IFT20, SLC16A6, CAMLG, DPM1, MSANTD4, LRRCC1, PCMT1, ZNF22, ACYP2, FAM174A, JCHAIN, TRAT1, OMA1, RBM47, ABCA1, EMC8, RNASEL, ELMOD2, FAU, SMIM29, GLCE, CREB5, ARHGAP19, STK17B, PSMC6, ARHGEF40, CXCL16, THBS1, ATP5F1C, IKBIP, RPAP3, TMCO1, HTATIP2, SMYD2, BFAR, REM2, STX16, CLK1, TRMT1L, HSH2D, KBTBD8, NME8, TMEM14C, C12orf76, PHC2, CCNH, PDPK1, TOR1A, KCNE3, UBE2B, ANKRD22, BASP1, MMRN1, CEP63, PRORP, IFIT5, MYD88, ARPC1A, DENND3, RPLP0, PPA1, LYZ, RAB11FIP1, TSC22D3, HIBADH, CSE1L, MEF2C, ANAPC13, LPGAT1, SLC31A2, ACOT13, H4C8, HERPUD1, ZNF816, PPP1R8, SMCHD1, APPL2, TSPAN3, SCARB2, ZC3HAV1, AP3S1, BMX, OGFRL1, HSP90AA1, NDUFB6, RBP7, LUC7L3, TLR8, SYTL3, MAP3K7CL, B2M, RPS3A, HEXB, RPS18, PDCD6, RBM33, NINJ1, WBP1L, C1orf52, PRKAG2, HLA-DRA, TRIB1, ANXA3, CCDC6, CSTA, RPL27, TSG101, CHD9, NOC3L, STX2, PIGK, UBR2, CCNQ, PEX11G, DDX17, RPL34, COPS4, COA1, PIAS1, OXER1, N4BP2L2, WDFY1, XKR8, LPAR6, TMEM126A, DRAM1, TNFSF8, TXNDC17, ADH5, RPS27, ARLN, CCZ1, GOLT1B, COX7C, FRAT1, FBXO30, RLF, EXOC6, IFIT2, PPP1CB, BOD1, PGS1, SLC37A3, S1PR3, RAB1A, MNDA, EEF1B2, STX6, CD53, TMEM216, DYNLT1, FBXL5, RPL35A, TOR1B, LPP, EFR3A, GXYLT1, AHCTF1, CUL2, EVI2A, INKA2, MGAM, QTGAL, DOCK11, RPL39, STARD3NL, OTX1, SUPT4H1, RAB24, CASK, IRAK4, H2AC6, TGFA, RALB, BID, MRPL13, CAPZA2, GIMAP4, DENND1B, FAM185A, CCDC28A, SRBD1, PPWD1, RPS15A, TPST1, DPH5, SELL, ZNF33B, ARL5A, POLR1D, NAT1, DCP2, IGBP1, GIT2, NSA2, ENC1, RPS10, TBC1D14, MSANTD2, TMEM64, CXorf38, PSMA6, CRTAP, SDF2, EEF1G, PSMA2, YTHDF3, CALM2, UBE2W, SUZ12, KLHL12, PHF5A, MTREX, RNFT1, MCTP1, OAT, RNF141, VNN1, WLS, ARHGAP9, MPZL1, IPO11, CYP4F3, ZNF410, ATG12, BTBD10, NIF3L1, SKAP2, CUTC, MBIP, HSDL2, ABHD10, RABGEF1, TAF12, ANKRD46, RGL4, ATP2C1, KIF27, ZFAND1, TLR6, DHX36, BTNL8, S1PR4, RPS6, AKIRIN1, TMBIM4, FGL2, APMAP, CLEC7A, OSGIN2, KIAA0753, RNASE4, GSKIP, CERT1, HCAR3, CRBN, CCNDBP1, BTG3, SIRPB2, SRPK1, CLN5, CLEC4E, SF3B5, MCTP2, RPL15, ARG1, GLIPR1, CASP4, COX7B, DEF8, GPR65, TMX1, ETS2, ORM1, LYRM1, ZNF746, ZC2HC1A, ANKMY2, SERPINB1, JUNB, AQP9, RPRD1A, HAPSTR1, TBCC, BST1, MX2, ZNG1E, PLAUR, RPL26L1, HSD17B11, EIF3E, CUL4B, ATP5PB, ATG3, IDH1, COG3, CPEB3, MEMO1, LSMEM1, FBXL13, RNF146, RPS29, QPCT, SERP1, CCDC146, UBE2A, COPS5, RILPL2, C19orf38, TPT1, RHOT1, S100P, ALPK1, LAT2, ECHDC3, GNG10, ADPGK, PAQR6, TMED10, MKLN1, NFIL3, C1GALT1C1, USP10, CKAP4, TECPR2, PPP3CA, ZNF586, DAAM2, C22orf39, YPEL5, LEPROT, RNF7, SEL1L3, S100A8, TAGAP, ZUP1, BEST1, MTFMT, KCTD20, KLF11, SNX13, RGS19, SEC11A, ZNF438, OSM, PIGF, TYW2, STK4, RSL24D1, TNFRSF10B, SENP2, HOOK3, COQ2, CEPT1, PPTC7, SESN1, EEF1A1, RPL17, GPX3, CCZ1B, THNSL1, SAMD9, BAZ1A, WTAP, HMGCR, BAZ2B, KRABD4, CDC40, CLEC2B, ATP6V1C1, TMEM140, SPTY2D1, RPL7, MMP9, USP3, RPL11, CSGALNACT1, RPS4Y1, FHIP1B, HSPA14, GLO1, RNF24, SLC9A6, PLBD1, DHRSX, RPL9, CHUK, TREM1, ZDHHC13, ZNHIT3, ZC3H15, NUP214, ZSCAN9, CMC2, SLC45A4, ZNF700, TTC39B, ABCG1, KLRC1, RAB31, CXCR4, KCNJ2, SLC22A15, CMTM2, TNFAIP6, VEZF1, IFRD1, FAR1, CCDC186, MRPL22, RPS5, EIF3H, WASHC3, CCNG2, HSPBAP1, AGTPBP1, PPIL3, ETV3, BRK1, DPH3, IL1RN, MRPL32, DDIT3, TMEM50B, SETDB2, ANKRA2, ATG4A, MRFAP1, PADI4, RPS17, RIT1, RPL13A, SUB1, PGM2L1, LY96, GNG11, CLEC2D, OSTM1, LAMP2, MXD1, GGPS1, MTARC1, SIGLEC5, MAEA, TNFSF10, BARD1, HCAR2, EIF2A, COMMD8, ZBED5, ACTR6, WDR36, SUPT20H, ZNF235, RPL30, CCT2, CDKN1B, CASP8, ZNF7, ARV1, MRPS15, FIS1, ROPN1L, TXNDC12, POLB, RPL31, RBM12B, ZNF776, METTL25, CNBP, CYP2R1, ALOX5AP, WSB1, KLHDC8B, RWDD1, MCMBP, ARL11, ACTR10, MKKS, PNISR, B3GALT4, SMC3, MKNK1, MS4A6A, DHRS7, RAB32, BRI3, RAB27A, COP1, RNF144B, SOWAHC, IFI44, NBN, TAF7, LSM1, MME, SAT1, ATP5MJ, PPFIA1, KLHL21, MRFAP1L1, IQCB1, MYNN, SAR1B, ANKRD13A, TMEM71, GTF2E1, COMMD6, PTGS2, GTF2F2, VMP1, HERC5, ADGRG3, RPL8, TANK, ZNF260, STXBP3, DHX40, ANAPC4, MMP25, PGLYRP1, RPS9, NRIP1, DNAAF11, BLTP3B, DHRS9, HENMT1, DDX50, FNTA, CELF2, MPPE1, SCLT1, SEC22B, STARD7, WAPL, ST6GALNAC2, PSMD10, ELF2, MANSC1, RTN2, RASA2, NLRC5, SS18L2, TNFRSF17, MCEMP1, HBP1, NACC2, CPNE8, OSER1, KRT23, PEX2, CDKN2AIP, FPR1, NQO2, JTB, CMTM6, RPGRIP1, TMEM126B, ANKRD49, NAMPT, PISD, UBTD1, STT3B, C1RL, HPF1, PHLPP1, TP53INP1, KAZN, FBXL20, CREG1, UFM1, KANSL2, GPBP1, ZNF701, GK, LIN7A, VNN2, MCEE, DPY30, COXFA4, ANXA1, ARL14EP, CDA, ADM, TMED2, PPP1R21, MTHFD2, GLRX, SSR2, RAB43, ASNSD1, RFX2, LXN, SF3B6, SLC49A4, GZMK, TLR4, STAG2, ZNF613, STAG1, CLNS1A, ITM2A, AZI2, RGS18, TMEM45B, CSGALNACT2, PSMA4, ATP6V1G1, PTPRN2, FCGR3B, BTNL3, PARP9, PTEN, BCL6, CARD16, LILRA5, MYL12B, MSRB1, CBR3, PLSCR1, ORAI2, ZNF350, S100A9, AP1S2, NLRP12, PHTF1, ICOS, BCCIP, AP5M1, CREBRF, LYRM2, C1QBP, PECR, CD28, ARFGAP3, KIAA0319L, BBS4, VAMP7, PPP2R5A, SOFU1, IFNAR1, CWF19L2, KYNU, FAM131A, HLTF, CD52, LAMTOR3, SLC11A1, CALU, COA5, UBA3, ZSCAN16, HINT1, BMAL1, TSPAN13, CLIC1, CRISPLD2, ENTPD1, CEBPD, RB1CC1, PIGB, TMF1, GABARAPL1, NAB1, CRLS1, SLC26A8, CLDND1, C12orf57, IAH1, SLC25A20, LSM10, CHMP5, HLA-DPB1, TRIM23, TNFRSF12A, HERC4, BCAT1, TNFSF13B, IFI44L, TLR10, GPR141, LARP7, FRAT2, THAP12, FAM89A, EPSTI1, CASP3, IRAG2, TBC1D15, ARHGAP24, SCML1, CRIPT, SRGN, RPS6KA5, JAK1, ZNF451, TMCC3, AIM2, IFNGR1, SMS, ZNF322, THAP6, TP53I3, COQ5, TPK1, PCID2, PPP2R3C, NDUFB3, TRMT13, MTX3, RUBCNL, CA4, RABEP1, LSM7, CCDC90B, SLU7, SAMSN1, IFNGR2, CRNKL1, TRIM22, TMX4, TMEM167B, MRPS31, MRPL3, ZNF121, GNL3, MORF4L2, TAX1BP1, CTSS, C7orf25, PDE5A, STX3, PTPN2, SELENOT, SH3GLB1, SLC35A1, RO60, CYSTM1, OSBPL9, RDX, KCNJ15, ST3GAL6, H2AZ1, STAU2, TMA7, IL18RAP

Column: 41467_2025_64622_MOESM4_ESM.xlsx-2019_DEG_down-Symbol
Genes (759): GSTP1, OSBP2, PNPT1, KLHL27, HNRNPUL2, TDRD1, GALNT6, FKBP2, TLN1, COQ8B, SLC25A23, CD68, TPGS2, CD3E, PTGDR2, KIR2DL1, GSTM2, KDM1A, ALDH6A1, SHCBP1, NUBPL, MAP1S, DPYSL5, MAGT1, RBPMS2, SETD1A, ADH4, TUBB4A, NFYB, STIM1, CYP4F22, SELP, FOXK1, E2F2, GZMM, ZFP42, SPRYD3, RAX2, GSPT1, DAPP1, IFIT1B, NDUFA3, DENND6B, PRR5, MUC6, PIGX, NRROS, RPAP1, TBC1D32, PIAS4, LRRC47, NMT2, PFAS, PIEZO1, HLA-G, SP2, INIP, CBX3, GRIPAP1, ATG10, PYROXD2, GTPBP3, SLC4A5, CLSTN1, CFAP418, AP2B1, RBM38, SLC29A1, PHAX, SSRP1, PPP2R1A, TRPM2, NDUFS2, KLRF1, YY1AP1, EIF2AK4, PDZK1IP1, RRBP1, GNA14, MED13L, P2RY2, SCAF4, TCL1B, PLAAT3, MGMT, IL21R, TTC7B, FBP1, GYS1, RNF10, GRAP2, BLTP1, CTSW, ISYNA1, LDLR, DFFA, WDR17, YRDC, ESAM, PRF1, CDCP1, FLNA, TOP3A, ABCA3, ADGRE1, SLC35E1, ZFYVE1, PRXL2A, PTBP1, CLUH, SLC1A5, CNPPD1, RAVER1, RBM3, FAM162A, ZDHHC14, ZNF430, GIMAP1, PRSS57, GNL3L, PPID, NUP93, TFF3, NDUFB10, ECPAS, FBXW9, TSC1, TOB2, DMWD, GMPPB, VPS11, SEC61G, VAT1, TIPE1, DPAGT1, GANAB, U2AF2, TMEM176B, LMOD3, TBC1D13, PUM1, MCOLN1, RNF44, HSCB, ALOX15, TCEAL3, AFAP1, RTF1, EEF2K, MSTO1, KRT3, TNFSF14, MED12, DUSP8, MCMDC2, N4BP2, C1orf116, ACP7, CTBP2, DDX19A, RAB1B, SELENON, BLZF1, SFMBT2, MFSD11, PPDPF, MMS19, RPL7L1, PRPF8, TUBA1B, CAPN5, WDR4, HYOU1, DHRS3, SLC4A8, HAUS2, KANSL1, MCM3AP, FCAR, FXR2, TMEM89, ADRA2A, DCAKD, ZNF598, STT3A, USP49, FBXO7, LFNG, ACAD10, DNAJC13, IMMT, ACRBP, BLTP2, ZMIZ2, PATE2, CRCP, AAAS, NUP62, KANSL3, ARHGDIA, PIK3R2, PSMC5, HDAC6, SPTAN1, MAN2B2, GTSF1, EIF2AK1, SYVN1, ADORA3, TUBA4A, PRAF2, PNPLA2, NFATC1, SCAMP3, BIRC3, PSME3, INTS3, BLVRB, TMEM156, BACE2, GCC1, BDKRB1, VCF1, ACTN4, POLR2A, HIPK2, ZNF669, IL2RB, SEC16A, ADGRG5, IGF2BP2, CHST14, TXK, PI4KA, PBX1, CTDSPL, MLLT6, MYOF, LAT, UBXN2A, PLIN5, NAPSA, COASY, ABI3, CAMK1, CAPN1, SNTB1, NCR3, PTGS1, DAB2, SMARCA4, SLC6A8, GIPC1, WDR89, ZC3H18, SYAP1, ZNF626, CATSPER2, SPOCD1, RHBDF2, EID2B, MTCL2, SPN, BYSL, LRRK1, PARN, SPON2, DMTN, EIF4G1, ZNF580, DMC1, VTI1B, CALR, IL18BP, PRPF19, RASSF6, TENT4B, PBX2, SEC31A, ENG, NCKIPSD, TTN, ERAL1, GOT2, GPR146, FLNB, CREB1, CTSB, FASN, SNAPC1, SOX8, ALG9, FUS, RAB3IL1, IDUA, YARS1, ADGRG1, KLRD1, MAP2K7, IVD, FAHD2A, IL2RG, FOXJ2, CSF1R, GCAT, CFL1, HEXD, TBC1D10B, GATA1, CLIC3, STPG3, AHR, MCM8, ALOX12, ARK2C, ROPN1B, HIVEP3, VPS52, SMIM14, PRKD2, VAMP2, XRCC2, ZNF563, SMARCC2, PPARGC1B, HIGD2A, CLDN14, JUP, MYO3B, PDE4C, PTMS, ZNF652, SBK1, SLC2A6, ZNF223, KIR3DL3, LAS1L, ALPP, BCR, TGFB1I1, VPS41, PDGFRB, ASB1, C21orf58, LDHB, CLOCK, FKBP8, PRSS33, ODAD4, KRI1, NFIC, PRCC, TSPOAP1, PPP2R2B, ZSWIM4, TSPAN5, LRRC8A, PACS1, ATP8B2, XTBD1, CNDP2, RBM14, CD244, GAS7, MSH6, PCDHB9, RFTN1, KCNJ10, GYPB, CMKLR2, GTF2F1, ZNF773, GIMAP8, KCTD11, MAGED1, BAG3, SLC48A1, ITGB5, PGAP2, COLQ, GEMIN4, ADGRL1, EXOSC10, OGDH, SCRN1, TIAM1, WHAMM, BCL9L, DOP1B, TSHZ2, TRIM58, CACNG6, TPRA1, FCRL6, MSN, ZNF362, VPS13C, PPA2, DTWD2, PAF1, SMARCD1, TNPO2, SMIM24, CDC14C, RUNX3, CLC, PELP1, AKR1D1, SF3B4, RCC2, LYPD2, ASCC2, RTN1, GABARAP, SYMPK, IL10, IL5RA, OR11A1, ZNF69, GYPE, HLA-DRB3, FASTK, EPB41, TNFSF15, TMEM17, OR2T12, CDC27, COPG2, CDC25B, ZNF683, ZBTB40, EHMT2, THOC2, SLITRK1, WDR74, SLC7A1, TDP1, VAC14, ZNF385A, CCL23, GFOD1, JHY, NEIL2, CSF2RA, PPP6R1, INTS9, ERBB2, AGO1, SYT15, CDAN1, CBLB, TTYH3, TNFRSF9, HSD17B7, SHPK, NKG7, TRERF1, TTYH1, CRAT, STAR, SYNJ2, ACP2, FOSB, FHIT, LENG8, IRX3, DCLRE1C, SMOX, ACO1, TMEM267, HSPA4, MMAB, CS, TENT5C, CCDC86, ELP3, MTHFR, PLAA, ELAVL3, AP2A1, UBAP2, ACCS, RASGRP2, ABCC3, TRAPPC9, PLA2G2D, NRGN, UBL7, GCDH, LILRB3, PTGDS, NR1D1, UQCR10, POFUT1, FGD2, PLVAP, MIGA1, GRINA, TMEM131L, NME2, DDX51, CARM1, ARHGAP17, SPOCK2, EPB42, SLC35H1, LGALS12, SRC, SLAMF6, ELOA, CCNT2, EVI5, IL17RD, NOL10, CACNA1D, NCKAP5L, POLR3C, AGO2, NCAPD2, TTC31, AOC1, VSTM1, DDB1, RPRD2, TSPAN1, SLC4A1, NRSN2, SRRM2, PDPR, AHDC1, DROSHA, LAIR2, EIF2B4, ATP2B4, NR3C1, STRIP2, CDH9, MSL2, DUSP14, PRRC2A, RBBP4, SSBP3, PCYOX1, BCL2L1, MAP7D1, CD248, PDCD4, CCDC92, S1PR5, RPS6KA2, FKTN, BAMBI, CD99L2, ZNF346, NOL6, POLD1, ZNF275, APOBEC3C, PITPNB, SF3A2, DPYSL2, RELB, SLC35D4, SPTLC1, FAM193A, LY9, CORO7, SERPINE2, AGAP3, GCN1, RAD23A, DHFR, FAM110A, FBXO46, WNK1, POU2F2, TYW1, KHSRP, SPTBN1, PNKD, RBM6, IRF2BP1, SLC41A1, AARS1, BLOC1S6, SULT1A1, CPSF3, TRIM28, AIRE, PMEPA1, H1-2, CD4, AGAP1, DCAF11, MYO18A, PLAGL2, CTSF, CDKN1C, H1-0, PDLIM1, METTL26, TAF1C, FBXO44, CKAP5, ARL4A, METTL21A, ALG3, VCF2, GNE, LUZP1, NDUFAF7, PARP1, RUNDC3A, ALDH8A1, ZNF14, NMUR1, ITGB7, AP1M1, MPL, FOXP1, FEM1A, CARNS1, SETBP1, ESPN, SEM1, CASZ1, PPME1, GLG1, NREP, GNA11, PABPC3, EXO5, SH3BP1, AKAP13, GOLIM4, METTL16, SIDT2, GJC1, TNIP3, CISH, GIT1, HDGF, RHBDL2, BOP1, SEMA6B, GP1BA, DNAJB2, SIN3A, TGFBR3, RALGDS, PITRM1, FKBP14, CD22, HSP90AB1, EEIG1, HCFC1, LILRB1, MCM3, CTNNA1, MFHAS1, HES6, LLGL1, DOK2, PRAG1, CKB, ZFHX3, FTO, ZNF786, IGFL3, HK1, TRRAP, CFAP74, ZYX, NCOR2, DDX27, ZBTB4, BOLA2, PDCD7, ITGAL, PHLDB1, KCNH6, SELENBP1, SLC9A4, MBD4, RAD51, XPO7, OCIAD1, UBE2O, KIAA1671, SH3GL1, AP4B1, SLC43A3, ZNF682, BSG, E2F6, CYP2S1, TNS1, TXLNA, PPM1K, OLIG2, FXYD5, CEBPE, DHX8, AKR7A3, ESYT1, HEMGN, MAST2, TCAF1, UBE2H, SLC44A4, DDHD1, SLC38A5, KRT1, NPRL3, NLRP8, PIGU, GON4L, PPRC1, ZNF483, FAXDC2, CD160, PPP2R3A, NOP56, ZNF146, SOX12, SCRIB, HSPB1, CLDN5, DENR, DNMT1, SIRAL2, FECH, SSTR2, ZNF557, SUN2, IL18, EZR, SPNS3, UBE2G2, UBQLN4, TARS1, LEP, SF3B3, OLIG1, CBX6, ALAS2, ANP32A, BIN2, GSE1, SNX29, TMOD1, LARP1, IDO1, CCAR2, TCF3, SLC16A12, ZNF577, CRYBG1, TPP1

Column: 41467_2025_64622_MOESM4_ESM.xlsx-2023_DEG_up-Gene_symbol
Genes (71): PVALB, MTARC1, TNFAIP6, FTL, REM2, ENTPD1, CYSTM1, SIPA1L2, MKNK1, FPR1, NSUN7, PCSK6, FCAR, VNN1, SDSL, IFITM1, CPEB4, MCOLN1, SMCHD1, WNK1, IGF1R, BAZ2B, RGS6, MARCHF2, SLC26A8, WDFY3, MADCAM1, CPEB2, IL1R2, PNPLA1, STS, TMEM40, BLVRB, QKI, EIF2AK2, PLB1, ST6GALNAC2, PPBP, MEFV, NOP10, SLC24A3, CEACAM4, JDP2, P2RY13, SLPI, CASP4, APOBEC3A, ATOSB, ARHGEF40, CCR1, PRKDC, MXD1, USP15, HAL, TMTC1, CYP1B1, PLSCR1, CEMIP2, SAT1, TLR6, ABCA1, CR1, KCNJ15, RGL4, MYL9, CA4, UBXN2B, FOS, MSRB1, AQP10, MED13L

Column: 41467_2025_64622_MOESM4_ESM.xlsx-2023_DEG_down-Gene_symbol
Genes (148): SDHA, INO80, FAM50B, ASXL1, FBXO21, NFATC1, OSBPL3, LYPD2, SREBF2, LLGL1, TRAF5, DEPDC5, SMARCD1, SEL1L3, GABPB2, SMARCC1, PDE4DIP, SLC25A17, RPL23A, SNX22, UBFD1, PAX5, SNAPIN, RBM15B, AARSD1, KANK1, TRPV2, C15orf61, DOCK9, LCMT2, FCMR, DCTD, NELFCD, CPT2, ITGB7, INPP5E, GGA2, NDUFAF4, IL27RA, ANO9, ADCK2, TAF1C, ST6GAL1, PARP1, ING5, TCF3, MPI, MRPS25, NOL6, RBBP7, RHOBTB2, ZNF570, SMAD3, PABPC4, MGAT5, CYB561A3, DEXI, ZNF530, DCTN5, SMYD5, PIK3C2B, PNPLA4, ANKMY1, ARIH2, C8orf33, SEPTIN11, CLEC17A, ZIK1, SFPQ, PLEKHG5, BICDL1, TATDN2, CD79B, MCM7, CD96, GATA3, HSD17B8, GPN2, ZNF544, MAGED4, P2RY8, ZNF181, BCS1L, LBH, ZNF512B, ZXDB, ZNF783, TOR3A, RTL6, NOL9, ELAC2, WDR54, PIP4K2B, IARS1, TEX10, TTLL11, EZR, HTT, ADSL, TMEM109, C1orf50, CKB, HNRNPM, PNOC, ANAPC7, PEBP1, PPP1R16B, PEX26, PHC1, WDR77, TNFRSF13C, FBXO10, PLEKHG4, KCNA6, ELP2, CAD, ILRUN, NAT10, MYH3, GATB, EIF3F, CXCR5, HNRNPA1, SLC25A42, P2RX5, NIBAN3, SLAMF1, RNF220, ACSS1, SNPH, CNR2, TSR2, IFFO2, POU2AF1, CDC25B, RPL7L1, SEMA4C, RPAP1, SYNPO, DYNLL2, COG2, LETMD1, VHL, ERG28, DUSP5, USP28, RHOH, RFTN1

Column: 41467_2025_64622_MOESM6_ESM.xlsx-Stepwise-Gene_ID; 41467_2025_64622_MOESM6_ESM.xlsx-Stepwise-Gene_symbol
Genes (18): LUC7L3, TNFRSF1A, REPS2, XPO6, GNPAT, TMCC3, CMTM7, SLC10A3, MED24, PTOV1, C14orf119, CYRIB, STX10, IFNGR2, FBXL5, RBM4B, COA1, UBXN2B

Column: 41467_2025_64622_MOESM6_ESM.xlsx-XGBoost-Gene_ID; 41467_2025_64622_MOESM6_ESM.xlsx-XGBoost-Gene_symbol
Genes (8): MIA2, DHX37, BAX, NECAB2, SUPT20H, H1-2, MYO7B, SMARCD3
